Gene lists read by software from the paper's tables and supplementary files (Rummagene). Names were converted to human gene symbols, whatever the organism studied; row order is not kept.

Genes (334): ADAM12 CPAMD8 AHRR CNTNAP1 CD33 CELSR3 TAFA5 NSMF GLRA3 SLC25A38 GALNT3 MAN1A2 KLF2 PRTG TAF1B KIRREL3 SLC2A8 SHANK2 ITGA8 GHRHR GDPD5 KLHL22 MARCHF2 ZC2HC1A GPR15 TNFRSF8 FLNB SNRNP200 TMEM266 PROKR1 KIF11 IFNL2 CPNE6 KDM4B H2BC5 SLC12A5 BOD1L2 MYO18B MLLT1 BLOC1S4 ABTB1 KCNJ13 TPSD1 DYNLT2B TPTE RNF111 GABBR2 EPX APC2 RLF MYO5C UMODL1 ACTN4 PCSK2 EIF3D ZIM2 CPOX TRIO ALAS1 NTM RPS15 LRRC32 HTT TULP4 B4GALT3 HLA-DQA2 VAV3 TRIM37 ATXN7L1 AK8 KCNA5 FAM174A TTBK2 FCGRT MYO1G ZNF683 CBLN4 GABRB2 REC8 PLTP CYP11A1 KHDC1 ENTPD1 GUCA2A MKI67 WWP2 CYTL1 NAA80 ZDHHC19 PHKB KAT2A PALM2AKAP2 PRMT2IP CENPP CLEC4D NEIL3 BUB1B-PAK6 CTNNA2 NPSR1 SLC16A10 SH3PXD2A SH3RF2 DUSP4 PTPRT CTDNEP1 TXNDC11 MIF4GD OSBPL8 SRMS SERHL2 HLA-DOA TANC1 F5 ADCYAP1R1 SHCBP1 CAST ITPK1 CTU2 AQP2 RAP1GAP2 VTI1A LIN7B FNDC11 CNTNAP5 FBXW10B FANK1 ASIC2 DLGAP2 DENND10 HTR3B UGT2B17 ATP10B SMIM35 ILRUN TMEM132B SEMA3G SHISA9 REC114 SNRPB2 AMDHD2 ST3GAL3 LYRM4 NIBAN2 CLRN3 CPNE2 ASCC3 NCR1 WBP2NL NIBAN1 SESTD1 FAM124B EIF4G3 ZNF536 ANKFN1 CDH4 ATP2B2 CGA ASPN HYAL1 ATP9B NEK6 TMEM132C UBE2I CEACAM7 FAM53A OR10A7 CSMD2 SLC30A2 PALMD SAA2-SAA4 MRPL54 BECN2 TLE5 NRXN3 HLA-DQB1 CGNL1 SKOR2 PEG3 RET POC1A MS4A18 SNX8 ASIP ASAH2 IKZF2 SLC41A3 SLC26A5 DEPDC1B PRR5 DMRTC2 SAA2 APBA3 PIP5K1B EPS15L1 ACACA KIF15 FCRL2 TRIM71 LMCD1 SPIDR TNNI2 DNAAF19 FBXO42 CSF2RB RSPO4 SULF2 ZNRF2 B4GALT5 SWAP70 VAC14 SETD7 OR6C76 USP32 CCBE1 ANGPT4 NCR3 PRKACG SMOC2 STAC ARHGAP11B JSRP1 TSHR DNAAF9 CEACAM4 EPB42 CCR8 APCDD1L ELP5 NCKAP5 STAM C1QTNF4 PHLPP1 TMEM252 RPTN IL7 PAFAH1B1 GRIK3 CDC42BPA KCNJ18 MTA1 IRF9 ATE1 SGMS1 NSMCE2 CMKLR1 POLR1B DERL2 BUD31 SYN3 MAD1L1 C1QTNF3 GALNT8 GPR82 ATP6V0C CLDN4 MTUS2 EPHA4 TGM5 RPH3A MFGE8 EXD3 TMEM236 HPGD EIF5AL1 KNL1 CEP128 ACSL5 TBC1D3H RNF166 NCLN GUCA2B RBFOX1 RAD54L SDHB FXN STAB2 OR13G1 YWHAH MMUT DHX58 MAPKAPK5 PNPLA7 FHIP2A HLA-DRA PIK3R5 FUT7 GAPDH FOXP3 FAM110C NUBPL ITFG1 UNC5A GLB1 TMT1A EPS15 LRRC38 CCR10 KITLG FLNA DNAI2 CCDC141 ANKRD33B TJP3 SNED1 S1PR4 FOXD2 WSCD2 TAFA2 CKS2 CDH1 OGDH SCG3 IGLL5 ABCA2 ABHD11 USP15 PMAIP1 NLRP11 PLCH2 RAD21 ANO2 BARD1 CDH13 POLQ RXRA SLC7A10 THBS2 CIITA AARD PMP22 GET4 JAKMIP1 UNKL SLCO4A1
Column: 41467_2026_76101_MOESM6_ESM.xlsx-Treg-EM-name

Genes (1496): PICALM SP100 MSI2 PLA2G4C ABHD18 RHBDD2 ADCY3 RAP1A OTUD4 PDE6C HERPUD1 APTX DDX59 CEP135 ZNF654 MYO16 PLPPR2 ARHGAP26 IKZF2 SLC39A11 PI4KB TCF12 ARHGEF4 PEX19 PRTG FUT8 MAK TRPC4AP IMPDH1 STAT3 PRKACG POLH DIAPH2 CHDH MAT2A BATF IRF4 PHACTR2 CTTNBP2NL XXYLT1 CGA REC114 FCRL3 CHRNA6 TMEM14A CYTH3 ZFP36 NME7 AOX1 GOLGA5 ITGAM RPAP2 PALM2AKAP2 FCHO1 ECEL1 TMPRSS6 SUMO4 CFAP73 CERS4 UBE4B PSD3 SNX5 MMADHC CD79B NR2F2 POLA1 JAKMIP1 CXXC5 TSHR LUZP1 COMMD2 ERVFRD-1 OPA1 MLLT1 MARCHF4 TDRD3 LARGE1 SPMAP2 ACTL10 CTSV MTHFD1L PLEKHM1 FHAD1 ZMYM2 JDP2 TTC19 SETBP1 NMNAT1 GCNT1 NLRP7 ATP5MF TNFRSF1B CACNA1D SSH1 LRCH1 TET3 GRAMD1C CARTPT SIX3 ASXL2 DRAM1 TNFRSF4 ITFG1 RET GNA12 HPRT1 MAP3K2 SLC7A10 CDC42EP5 STX7 CCT3 CNTNAP3B MYH14 AQP2 TNFAIP6 UHRF2 HDIP1 AHCYL2 PTPN22 CYTL1 MRPL30 CCNG2 WEE1 GATA3 TRIM36 CASQ1 GIGYF2 DLGAP1 TMEM214 NFE2L3 HOXB1 AFDN OR5C1 RXRB EIF2AK3 STAM PANX1 EYA2 UBAP2 INPP1 TACSTD2 RYR1 RHOH FOXO1 PAQR9 RTF1 DGCR8 ZNF532 SNX10 NCOA6 ZNF280C SLC22A2 DAO IL2RB HROB OAF HACD1 CERT1 DUSP2 IFIH1 GLCCI1 TYMP TGIF2-RAB5IF UCK2 SLC25A38 DARS1 LGMN DENND1B CDV3 TVP23A RABAC1 EHMT1 NIPAL2 H3-5 KIRREL3 PHF21B SGCD CCR6 SMYD3 IRF1 SFTPD KIAA1549L ADAMDEC1 ST6GALNAC6 MBOAT1 BRF2 SURF2 LENG9 ERICH6 MYCBPAP RAB30 ASXL1 ENO1 CD7 NOP58 DUSP16 C2orf68 ARV1 LYST MREG FRMD4B APAF1 IL1B TBX21 RFTN1 ESRRB SGPP1 KLF4 HTATIP2 C1QL1 SLC30A6 HJURP LMBR1 ENPP6 LCN15 RPA3 CFAP91 HMGCS1 CETP SGMS1 ADCYAP1R1 TUBA1C TRMT2A CCNB2 TAX1BP3 NUP133 KSR1 CATSPERE EOGT AIM2 CLEC9A GRK3 PLEKHG2 CEBPA PTPN3 TBX19 DNAAF8 DOCK2 UBA6 CSF2RB C8orf74 LRRC18 EMSY PXK ACVR1 HPGD STAMBPL1 ZNF627 VMP1 TEX35 TTPA SMC5 OPRM1 PPP1R12B OTULIN GLG1 CYP3A4 TXN BABAM2 MOSMO DHX33 ZC3H7B DCTN5 ARID1B EHD1 ZNF281 ARID5B HYOU1 TAB3 CAMK1 NTRK1 SEMA7A BORCS5 H2AC13 ATF3 KLHL6 SLC15A4 ORMDL3 CD83 HSPA5 PPP1R16B APOM ZWILCH PPIL4 PSEN1 CNKSR3 TXLNA CDC37 HNRNPLL PDLIM7 H2AC25 TTC22 STAG1 DUSP10 RYBP S100A16 FLNB NUF2 KRTAP5-7 RMDN3 TAS2R46 CMTR2 RBM15 POU2F3 GARIN6 GCC1 DHCR7 FAM217A PMAIP1 CUL9 IL1RN ELOVL2 PMFBP1 OR4B1 MYCBP2 VPS37B ABHD3 CAVIN3 HTRA3 MAPK4 HECTD4 SAMSN1 EEF1AKMT2 IL1A FBXO31 TRPV3 FYCO1 ATP9A MRFAP1 DGKG FAS ATP1B1 CERS5 PFDN4 ANKRD10 UBE2V2 FAM25A CDKL2 KAT2B UBE2W TNFAIP3 CD177 POPDC2 STON2 AIP SOCS3 CLK1 SIGLEC8 CTSC AGRN TNIP1 RHOJ HPS3 RANBP1 CAMK2B CBY2 UNC5D UQCRB CCR2 TRIM66 TRIP13 HSD17B8 TMEM273 RAB10 IRAK3 H2BC13 PRELID2 EFNA5 GTF3C6 ATXN2 FLVCR1 ZBTB25 HOOK3 NOL10 CYP7B1 TENT5C NDFIP2 PAXX LPAR2 YWHAH ANO4 PRXL2B PITHD1 ZNF12 UFSP2 MON2 COBLL1 IL7 SLC6A6 CDKAL1 VLDLR COMMD1 GFI1 DLG5 SLC25A35 RGS1 PLEK ZSWIM4 FBH1 ZFP62 HOMER1 CXCR6 NFYC XRRA1 PDS5A ARHGAP22 OTUD7B SLC35D4 SLC35G2 EBI3 UTP14A CCNI ALDH1B1 SPMIP11 LRP8 PTPN23 CA4 SCN10A VARS1 H2BC14 PTGS1 HLA-DQA1 CTLA4 KIF26B PLEKHB2 POMT2 PKM PLB1 SEC61B JOSD1 PBX4 SERPINB9 CIMAP1B RNF168 NGLY1 DTNB FRS2 SLA MITD1 CHST2 NINJ1 IDI2 LAX1 ZPBP2 PDCD6 KRTAP5-11 SH3RF2 FANCI UBE2QL1 ZDHHC19 SLC9A8 PGBD5 TMOD1 TMEM258 CEP164 PHTF2 HPSE WIF1 NCAPG2 RFX7 SURF1 PPP2R2C MYO1E SETD2 CCDC6 NUP153 SCO2 FAM81A PKD2 NTM RTKN2 TNKS SPSB1 KRT85 ROPN1 ZBTB24 FAM167A ACOXL SNX9 HOXA1 TNFRSF18 AP3D1 GRAMD4 RABL6 CNST SOX7 TMEM135 SH3KBP1 SKIL CCR8 TAF1D RP1L1 LRG1 HIP1 ZNF367 CAPN2 ILDR1 MAN1A1 IL12RB2 DAB2IP ASCC3 P4HA1 VPS4A SUPT5H TSPYL2 CTNNAL1 CASC3 SPMIP10 NCR1 ALMS1 MIB1 FARS2 PTPRA PPARG IFT25 METTL27 VASH2 GLMN MYO7A PC HUWE1 JAK1 TMEM270 N4BP1 HMCN2 FOXN3 NAMPT CRMP1 CX3CR1 PCGF3 MED29 LY75 RASGRP1 RNF187 TSACC RRM2 FCRL2 ASTL SLC7A5 MAPK8 TOP1 CRADD SLC36A2 CKMT2 SLC9A7 ARHGEF12 BARD1 SEBOX CFAP96 FAAH2 SLCO2B1 CEP120 DGKI MYO5A SLC26A6 TXNDC5 B3GNT2 SRSF7 GRM8 ARTN PDGFA SLC38A2 EIF2D TAGLN3 HSPE1 SLC16A1 SESTD1 TRAF2 BMAL1 TTC17 PHETA2 BKGD EP400 COPS3 DUSP23 KCNE2 COPG2 RSPH1 STAU2 STAC POU1F1 ADAM19 ZNF280D HOXB3 TP53INP2 RPH3A SYNDIG1L DNAH8 EGLN1 SLC23A1 SPCS2 IKZF4 ADAM12 TMEM100 LHFPL2 VWCE MAPK1IP1L UBL7 CCDC80 CDH3 LAP3 CNIH1 ANTXRL MAGI1 ERRFI1 FBXL2 PCIF1 WFDC3 CAPSL PDE4B TMC1 LDAH CDKN1A UNC79 DPRX TMEM154 ITPRID2 SLC41A2 FSIP2 MTM1 NCOR1 TET2 CXCR3 MARCHF7 PRDM2 ADAP2 PASD1 RNF212 THOC7 FAM193A MTG2 MICAL2 C1orf21 DCUN1D2 TTBK1 CREB3L2 RPL18 GATA5 HLA-DPB1 ACTR3C PLCL1 SCG2 NSUN4 EPAS1 HIKESHI FOSB LGALS3 DAW1 HIBCH SDC4 ZCCHC14 LEMD1 PGS1 ANKS3 PLAC1 CD80 TIMELESS FUCA2 MCF2L2 KLK1 MARCHF3 GLP1R MSX1 SLC10A7 BLACAT1 NEDD4 LAYN MMS22L NCAM1 BTG4 DMRTA2 DNAJC13 PAH GNG12 NUBP1 DYNLT1 PRSS56 ITGAD EIF4E TAB2 SLC6A20 PARK7 THADA OXSR1 GXYLT2 EXT1 KLF6 STX11 IL17RE SLC30A9 FAF1 PRDM14 LRFN4 PSMF1 TTLL5 C2CD4C RASGRP4 SLC22A13 CT55 ZNF331 TRIB1 DESI1 DCLK2 PLEKHG1 NPHP4 TAF1B TP53INP1 C20orf144 ZFAND3 PRC1 LDLR CASK ACYP2 C15orf62 SPAG4 NAGA OSBP2 ENDOV SLC35F2 MTRR IL17RB PROB1 MFSD8 PLA2R1 IGF2R YWHAZ NPSR1 TEX11 TBC1D7-LOC100130357 AMZ2 LSMEM1 POLI PHLPP1 KANSL3 MAPK11 VAV3 WDR20 TMEM175 PBXIP1 PARP9 EIF3H ZDBF2 IL33R KCNK5 METTL2B ANKS1B IQCN TNFRSF8 UBE3C GAK HOXB6 MCFD2 NUMB VSTM4 RHOB TNPO3 OR4D11 SUPT6H CX3CL1 NAB1 ACTR2 OSBPL3 SAXO4 ETV7 NCOR2 PDE6A AFAP1L2 EFHD2 NEDD9 PREX1 MRNIP HLA-DMA IQGAP3 SCNN1B TMEM150C DCP1B U2SURP LTV1 USP48 ABCC12 ST6GALNAC4 MINDY2 NSD2 RANBP9 MARCHF5 CBX8 CCBE1 YIPF6 BAZ1B APOL6 CCDC190 GK H2AC14 WDR7 ACTN4 PTGES3 SLC19A1 RDX PRRC2C LACTB CEP55 EHBP1 NADSYN1 RRS1 RHEX TTC21A TAS2R41 GNL2 EZR NCAPH EPOP LY75-CD302 POLR2D IRAG1 CSRNP1 ANKRD33B PLAAT2 SLC2A8 KITLG EED CASP1 NELFCD HSPA1B IDS LRRC32 KCNJ13 DCAF8 ZMIZ1 SMARCAD1 BANP RNF103 SLC39A7 PHACTR1 WHRN RCBTB1 KCNJ6 ASH1L GLI1 SYCP2L NIBAN1 PRR23E RHEB POLR2J2 OXSM NUAK1 DUSP22 ANAPC1 SLC1A4 ZC3H12C ARF1 DUT PHKB DOK2 AMOTL1 APOBEC3A_B GRSF1 TMTC2 UBASH3A FAM185A CBARP CDK6 C9orf57 F5 IL15RA EPSTI1 RAB44 E2F7 SMS SKAP2 TLCD5 CPEB3 STIMATE SLC25A37 FAM53B NAV2 KCNIP1 OR13C8 MYO5C YTHDF3 GEMIN6 PPA2 SGPP2 GRIN2B ZNF282 CIITA NR1H2 PANX2 GRIK4 PECR TM4SF4 PSG9 HIVEP1 SGK2 EIF4G3 TGIF2 COPB1 POMK ZBTB38 RUNX3 TMCC3 TNFRSF9 GABBR2 ABTB2 VPS54 FNTA HILPDA SHCBP1 BIRC6 GTSF1L CD74 PSG7 DSCAML1 COX10 COX5B ZNRF2 TAS2R43 IL1R2 WWTR1 NSMCE2 DEPDC1B PRKCI CDH1 TCF20 ABCC10 TNS3 GTF2F2 HS3ST3B1 CCDC141 DCDC2C VTI1A METTL8 RIMS3 B3GNT5 KCNAB1 RBM23 CYTIP SMC6 LHPP CSNK1D PIM3 CSF1 RLF CCDC197 ZC3H12D BASP1 ODAPH KIF18B MGST2 SEC24D LYPLA1 ATP2A2 ADAMTS15 GALM YAF2 CEACAM8 RBM17 EFNB2 FLVCR2 IL1R1 SFT2D2 SAA2-SAA4 NTN5 PPP1R15A CHGB CSNK1G3 ACAN DRD2 ETV5 SAMD9L XRCC2 PAM TG KCNC3 TXNDC11 SEC14L1 SPPL2A SIK2 PPP1R3G PSG2 ONECUT2 ALG1L2 DNAJC18 GABARAPL1 LRRC1 PPP2R5E AURKB XCR1 CDC42BPA CHST11 C8G SQSTM1 TIGIT BAG6 LMAN1 RBBP8 TTLL10 HES1 CASP7 MAGEB6 SYTL3 LOX VCP SHOC1 NCOA1 MRPL15 BOD1L1 VSTM2B RBM19 NCOA2 PTGIS UTP11 PCTP ENTPD1 RNPC3 ATOSA SH2D2A H3C10 NR4A3 NETO2 KIF3B PMVK STXBP4 CACNA1C TRIM71 CYP19A1 SH3TC1 RPS27L AKTIP SLC38A11 USP34 NKAIN1 ECH1 C12orf71 ARPP19 PRDM10 KDM4B IL17REL AMD1 ZNF500 IGSF3 ROCK2 REL TSPAN5 PAIP2 TIPRL YPEL2 BDKRB2 TCERG1 SERINC3 SPHKAP GALNT10 STARD7 ZNF563 PSMD1 SETD1B PARD6G PPM1J FANK1 NAPB OGG1 CCRL2 PRPF39 AMER3 SSUH2 GXYLT1 ALDH1L2 DOT1L ERI1 PRP4K EMC8 MAST4 NLRP2 IRF2 CAST EPCAM TUT7 LIMA1 NUP58 DPY19L1 CDH17 CARD16 ADGRV1 HLA-A BCAS2 KHDC1 APOBEC3A TIMP4 NPFFR1 FOXM1 ST3GAL3 CCDC14 ID2 EPHB1 LRRC61 TNIP2 MALT1 PITPNA STAMBP NBEAL1 EPS8L1 TMEM119 ENO4 ZFAND5 L3MBTL1 SULT1C2 CPZ PIGB NCS1 TBC1D4 FOXC1 ACP5 OST4 RPGRIP1L FOXB1 PLIN5 OR1N1 SLC41A3 PIGBOS1 RING1 PITPNB PVALB STARD8 TRAF3 TMOD3 SAR1B KDM2B FOXP3 RALGDS LRRC37A CD274 NIPAL4 JAZF1 TAOK3 MCMBP PFKFB3 CD58 TFG TCP11 ERCC1 PPP6R2 RLBP1 PHF19 CDKN2A TFCP2 B4GALT5 HCN4 VTN FAM50B PRR15L PPP1R3F FHL3 ZNF292 PROC POU3F1 TTC7A INPP5F MICALL2 OR4F21 TSGA13 LRRC42 NADK WDFY4 DNAJB6 CTBP2 DNAJB5 GPR137B SGCG SETD7 TAF10 SLC9D1 PAPLN LMCD1 UQCRC2 SUSD6 CLEC16A HMX1 SLC35E4 PLA1A SH3PXD2A BTN2A2 GPR75-ASB3 TOX2 STRIP2 ZCCHC2 GSDMD SLC5A3 STIMATE-MUSTN1 LIG1 HSP90AB1 SRGAP2B ATP1B3 IL10RA ATG5 IRS2 ITGAV ABCB10 CCN4 DLGAP2 CHAMP1 FFAR4 TMEM236 ARHGAP9 PCCA SKAP1 PHLDA1 ADAM28 GREM1 KCNK1 PPP1CB LDHD SH2D6 GPCPD1 TMPRSS3 ATP13A4 LMNA HECW1 SUB1 SLCO4A1 FAM110C CLEC11A ARL13A PSME4 DPY19L3 TTYH3 FAP PTER TRPS1 STK39 BOD1L2 CABLES1 SPINK4 CPPED1 SCLY IQGAP1 ASAH2 USP51 EIF3B CHSY1 HOATZ PTPRJ UTS2 ZC2HC1A MCCC2 HYCC1 LRP2BP SOX4 SPATS2L ZNF490 GPR132 GCM2 BCL3 IL23R MRPS6 ACOT9 SLC25A51 TTN CD70 KIF1B LPP SEC24A USP15 IL2RA MYO1G NPAS3 USP12 ST7 TTPAL TFRC AATF GRAMD1B PDE4A CCL20 PCBP3 XRCC5 SFT2D1 OR13C5 CADM1 SMKR1 BCL2L1 NIM1K FOSL1 MBD2 HMOX1 ATP8B4 ODF1 TSPAN13 BMPR2 GNG8 IL36R VDR TMEM198 RANGAP1 TICAM2 LGALS16 NQO1 LZIC CSGALNACT2 HIVEP3 PRR14L FAM168B RASAL1 NCOA3 KMT2B SLC27A5 ABCG8 CLIP1 TRIM26 FOXA1 HSF5 FOSL2 ZNF621 TERB1 GBF1 MLLT6 NTSR1 GM2A TBC1D31 EIF3E EMC6 WSCD2 PPRC1 FUBP3 PIP5K1B GFAP IGF2BP3 LAPTM4B ZC3H18 AHR NEIL3 QPCTL SLC35D2 CLC MSH4 TBC1D8 FBXW8 SHANK1 GMDS RGS13 GHRHR GPR82 CNKSR2 BFSP2 FNDC9 HOXB4 IL21R GAPDH PTTG1 SPRED2 GEM METRNL EMP2 RHOC ATP1A4 ADHFE1 CDCA7 UBE2D2 AGAP1 ZBTB32 NECAB3 CHD2 HLA-DPA1 CELF1 APBB2 ZC3H7A ATXN1L CLEC17A PTGIR TNFRSF11A EML2 TANK ZNF782 HLA-DRB1 ATF4 FASTKD3 TMT1A MZB1 SREBF2 SAT1 VWA5A MOSPD1 TULP4 AKAP5 ALPK2 ATP13A3 LDLRAD4 NSUN7 SPIDR ASB2 ADPRH SYCP3 PHKA1 TEX30 PRUNE2 KMT2E ATP10B PARP15 ABI1 RABGEF1 ISOC1 ZNRF1 DGAT2 PRIMA1 WLS SYAP1 GALNT16 FBXL13 PELI1 MINPP1 NRF1 IL10RB ZNF688 PDSS1 AKIRIN2 ATG2A EXOC4 TENT4A ITPR2 CCR5 KIF13B CCDC22 DCAF12 PLEKHG7 ASB1 HYLS1 AGPS ME3 F13B RANBP10 MYO18B RASGEF1A SAA2 DHTKD1 PSD JMY SLC12A6 KCNE4 DERL1 AUH BCL2L11 PAK2 LAIR2 IRF5 TRIM33 NOX1 ZEB1 PPM1G TBL1XR1 FNDC3B VTI1B PSMA6 FCN2 MAF CUL3 ZDHHC23 B3GAT1 LDHAL6B TTF2 HLF DRC1 CEACAM1 PMCH ERICH1 CMKLR2 PAQR5 RNGTT SRFBP1 TRMT2B HLA-DRA VAC14 SRSF6 CLEC7A RNF213 CA5A ATP2B2 RAB11FIP1 ICOS QRFPR XKRX NFKBIA CCR1 NUP188 ZNF536 MAB21L2 CMKLR1 LIMS1 BACH1 NFAT5 NEK6 HDAC8 PUM1 TAFA3 KCTD21 ACOX3 SNIP1 DENND6B DUSP4
Column: 41467_2026_76101_MOESM6_ESM.xlsx-Treg_Trm-name

Genes (1008): ACP6 ADGB CYP2F1 ITGA5 THEMIS ITGBL1 VXN TLCD4-RWDD3 MBNL3 TNFSF14 OR10V1 CD22 DYNLT3 CXCR6 B3GNT3 CCND3 PEX26 CXCR3 LRRC46 HSD17B14 RXRA IFNL1 ME1 APOBEC3B RASAL3 ENPP5 KIFC3 GGA3 PLEC AREG GPR87 SASH1 DOCK8 RARG SLC35H1 DLG5 PLLP LYAR TXLNB ATP6V1E2 TC2N SRL PLXNC1 RSPO1 FBXL8 GPR148 SLC9A5 VWDE NTN1 MDFIC SEMA4C RLN1 RNF217 HSF4 AUTS2 MARCHF10 MIGA2 CDK5RAP1 FCGR2A PRSS3 OR13A1 NTN4 BPIFB1 FFAR1 KCTD15 PTGDR S100B ITGB1 RHBDF2 PGLYRP4 RSPH4A HELZ DKK2 EPHA4 GPR55 UNC5C SLCO3A1 GHR SLC44A3 SCARA5 SERPINA2 TMPRSS7 ABCB1 CD1A LPAR3 NECTIN3 ADCY9 TGFB1 MPP7 ZBTB16 RHBDL3 CRYBG3 AQP9 EVA1C ENDOU MPZL3 CD70 PTCH1 PPP4R4 IL3 NANOS3 CYTH3 PPDPFL SOAT2 CDC14A ELL SAR1A THOC3 SMAD7 HOPX TLE5 MARCHF8 ETV1 SLC40A1 ENSA GPR150 KRT80 LIF ZBTB47 IL4I1 CCDC167 UCKL1 AMOTL2 TAFA1 CDKN1A TTC9 IGFBP4 MRGPRD GPR18 OR4D1 SNRPB RIPOR2 RBL2 CPNE3 RFT1 SEPTIN11 C1QTNF9B FGFBP3 LTA CFAP99 FLT3LG SLC22A23 RRAGD PLEKHA5 CAV1 MAGI3 PLA2G4B D2HGDH UCP1 BEGAIN IL26 CYP2A6 MTUS2 STBD1 TTC9B DIP2C PTGFRN HES7 MGAT4A QTGAL PRSS35 FRY SNAI2 ACTL9 TMEM45B HUNK GOLGA7B LATS2 ZNF250 ABTB3 TUBA8 SFMBT1 TCEAL1 MSTO1 PDZD4 C10orf90 NT5E DNAJA3 ADHFE1 FHL1 ZC3H12A PRR5L CRACDL FFAR2 TMC1 NBDY TAF8 EMILIN2 SLITRK5 ZNF350 SUV39H1 ZNF107 MED12L CA2 HSPA6 WDR48 B3GNT8 IL2 VCL TOGARAM2 GLIPR1 CCL20 KIT PRKN RUNX1 LOXL1 ZFPM2 PLXND1 ARF3 SPON1 GPX6 CAMK1D MGAT5B WNT9A CTSL GYG1 ZBTB7C PDIA3 DNAI2 LIFR PPP3CA GOLGA6L10 EMP1 SNAP25 ANXA1 GPR63 PAQR8 DAPK2 C1orf162 KRTAP10-2 TLE4 IL23R SLC2A13 LZTS1 DRC2 STRADA BDKRB2 KRT2 RFESD MRGPRX2 IRAK2 LY6H SYT6 CD55 AGO4 SOX8 MARVELD1 SAXO2 ITPRIPL1 NCR2 IRGM CRNN SVIL GJA5 HEMK1 SH3BP5 LIAT1 CTDSP2 PRELID3A WT1 OSTF1 SYNM AGBL1 AZIN2 MB21D2 STIM2 OGFRL1 HTRA1 DUT RDM1 SOCS2 PHC2 ARSJ BCL9 MICOS10-NBL1 APOBEC3A_B HNRNPUL1 ROBO3 DGLUCY RAB18 FCGR2B PPIAL4G AVIL KCNQ3 CLDN22 SNRK IFNA2 DOCK3 DMAC1 MYT1 GP6 DNAI3 WDR86 TGFA NR1D1 PRCD STX3 KCNJ1 SAMD12 ZNF280B TMEM163 RORC CLN5 TRIP13 XYLT1 NBL1 SYTL5 FCGR3B SLC17A3 LTK NRG2 TSPAN18 DHRS12 DMBT1 DAW1 KCNC2 USP36 CD40LG TLE1 TMPRSS4 FSTL4 AIM2 ISYNA1 RFX2 SSBP4 CASS4 KLF12 EPS15L1 EPG5 MCTP2 ELMO2 PRR5-ARHGAP8 LRP11 CLIC5 CLDND1 FER AQP12B MKX RAP1GAP2 CALHM6 C2CD4B ARHGAP10 ZNF668 KRTDAP IGFBP3 EEF1AKMT3 ACP7 CYP4F12 RFPL2 UNC93B1 FAM180A FHOD1 GPR35 ANKEF1 CCDC97 SUPT3H ITGA1 EDA2R OR2T34 SLC25A30 CPLX2 PLK2 IFIT3 SLC1A2 PLB1 TSPAN2 CLU TTLL2 GZMA DRC11L LMX1B BAIAP2 LRRC63 NOSIP RUBCNL F2RL1 FBXL22 HLA-G MYCL ANKRD18A CCDC192 TGFBI NEFM RFPL4B AADACL4 P2RY12 RRM1 LCE5A OR2Z1 PTGER4 MAP9 IRGC IGSF11 TMEM255A CALHM3 MTCL1 CYB561 CHRNA1 SLC4A10 PXN PLPP4 OSBPL3 APOBEC1 VLDLR FGD5 RAB27B TESPA1 ZSCAN20 F2R APOBEC3H BHLHE40 AMPH NRP1 SOX13 SPTSSB CFH CXCL17 GPR88 ALOX5AP ZDHHC11 SPRN BSND TAF1B ZNF239 EPHX4 EDA ZBED4 PIGV DIPK1C SCRG1 RUNX3 USP44 GCSAM PANK1 ZNF648 FSIP1 FBXO27 FGR EEPD1 BAIAP3 IL5RA TRIQK S100P RADX ISM1 ETNK2 TGFBR3 KLRG1 CLIC3 G0S2 CASR TPBG STARD3NL ELK3 CCR6 DRAXIN TANC2 ADA2 CCR3 CTSK TMEM176B TAMALIN CPT1A PLPPR5 PRR5 MYO1G HKDC1 SPART INPP4A KCNIP4 CCR2 PDE5A CDCP1 WWC2 P2RY14 ELF4 RAVER2 TMEM200A PLEKHG3 HECTD1 PHF11 GALC HIPK2 CDKL4 SCGB1A1 SORL1 IGFBP6 PTPN13 CFAP77 IGSF9B MPEG1 BCR PSD4 NCALD APBA1 LAMA3 KLHL31 PRORP PFN3 HMOX2 MRPS18C GPAT3 DCDC1 SOX30 POLR1A GSR LMO4 NR3C2 QPCT IL7R PPM1L HLF LILRB3 GPRC5C NID2 ST6GALNAC1 LYPD6B LMTK3 HHAT B4GALNT3 ATP6V0A4 TPPP P2RX4 PI16 NMBR GFRA4 SYTL2 OLIG3 ZNF704 TSPEAR ARHGEF6 ETNPPL ZNF680 GPIHBP1 ENG ALDH1A1 PAK3 LDLRAP1 SS18L2 SIAH3 MYOM2 TRPM8 LARP6 RORA NLRC3 GIMAP5 VAMP2 CR2 AFF1 TLR4 LRRC74A RSPH14 ZNF652 GAS2L1 RUNX2 KLF2 AHNAK MAPK10 SCUBE1 SYN1 SOSTDC1 TTYH2 ZFP57 SLC34A1 IL17RE TBC1D8B RNF144A SLC5A5 TNS4 NHSL2 AP1G2 C1orf115 SMIM3 VASN GUCY2C MRPL16 RBMS2 MLLT10 CPAMD8 VIPR1 TMEM204 PIK3C2B GRAP2 GZMK IL22RA2 SMAP1 CTSH SLC12A7 GLB1 DTWD2 DPP4 SH3TC2 PCSK1 NSG1 PHLDA3 FHIP1A TMEM179 RSAD2 SYNJ2 KISS1 IL12B PELO PLEKHA2 SCX ANK3 PRKCA C3orf18 MLANA UBASH3A RAPGEF5 SMOX PLEKHF1 CTAG2 IFNA21 C14orf132 XPO6 AMPD2 ADARB1 DOCK9 VSIG1 TNFSF10 CLEC4M SIPA1L2 ATG16L1 PTGER2 RNF24 NEDD4 ALOX5 MCOLN3 PRLR DUSP1 FXYD2 LAIR1 SIGLEC15 CSF2 CYP2A7 COL2A1 GNAO1 MYDGF CD226 PLCL2 ARHGAP15 TARP UST MAML2 ADAT1 GDF6 NCCRP1 ADRB2 FGF9 IFI44 GATAD2B BACH2 CCDC169-SOHLH2 STEAP1B BLM PITPNC1 MICAL1 LRRC74B TSHZ1 GNAQ PLCB1 IFI44L CRYGN PDGFB TMCC3 CSTA CD82 GTF2IRD1 ADAM19 CLCA4 CTSE VPS9D1 TEX264 CERK REEP5 RAG2 ADAM23 GNA15 HIF3A RASGEF1A IFIT1 PALD1 LUZP1 ZNF516 NID1 KIF5C TMEM106B ERN1 HORMAD2 ZNF418 PLEKHA7 PTPRM LY86 KLF5 BICC1 ARL4A CRB1 KIF19 SSBP2 CD200R1L PBX4 TRADD BRDT RAI14 ANKRD28 SPEF2 SHISA7 GPR15 PELI2 SUSD4 JPH4 GNAT2 NMRK1 LMNA IL17RA FLG2 PGLYRP3 ZNF491 TRIM2 IL6 MMP24 NCOA7 DNMBP ADAM8 CDC42BPB BRD1 PLXNA4 TANC1 LYN NEO1 RNASE1 NUB1 PTGDS TNFSF4 SGK1 BEX5 H2AP PTK2 N4BP3 UACA RNF19B GLOD5 KRTAP12-4 KDSR WNT3A ATP12A FKBP11 SCIN PLAUR ZNF609 GK5 MACROH2A2 CUBN CORO7-PAM16 VENTX ADGRG5 SLC19A3 ZBTB11 TSKU LONRF3 ZNF276 P2RX1 CDC42EP3 IFFO2 CCDC169 CRY1 EML1 ADGRG7 SAMD3 MYL4 GGT5 MBP TMEM174 CYP4F22 GAB3 PADI1 GREM2 TRAT1 PCSK5 AP1S3 SPTBN5 LZTFL1 HAND2 TRPC1 RASA3 BTBD19 CASP8 STK24 TNFAIP3 NLRP3 LYSMD2 SNTB2 DSE GPRIN3 BAMBI AFAP1 SEC22C IL20RA TGM6 GML ZBP1 C10orf105 RIN2 CRBN IFNA1 AXIN2 KRT7 SYDE2 TMEM273 FAAH MYBL1 TRIM47 MAP3K4 NKG7 RASSF2 IKBKB IGFL1 TMC5 KRT3 ADGRE5 TSPAN15 SPP2 DUSP9 DDB2 IFTAP KRTAP10-12 CMIP AQP7 FCRLA LRP12 MVB12B FOS HYAL1 THBS1 SLFN12L KRT33A IL36A LRRFIP1 CTIF C1orf141 M6PR RGSL1 STX18 DNM2 RUNDC3B ACE RXRG TERT STH ARHGEF7 SERINC5 MAEA PKDCC XCR1 SERPINA6 POGLUT2 SERPINF1 RGS9 TCF7L2 TCP10L PLEK2 PPP2R2B EHF ARHGAP32 TSPAN7 RIPK2 TSFM SLC4A4 SELPLG ELOVL4 S100A9 RHOU ACSL6 CD300A CYBB ELAPOR2 MMP24OS PIP4K2A PTPRK MYC NIPAL3 CITED2 SLC5A1 CCL5 KNCN ADM APOH AQP3 MPZL2 HEG1 ASPRV1 SMAD3 COQ2 NEFL MYO1F GAS6 GIMAP8 CR1 TRAPPC10 GPR160 GAS1 SNTB1 GZMB NFKB1 LEKR1 STAT4 NOL4L ENPP1 PLAC8 SPNS2 ICAM2 CORO7 IGF2 IFNA8 IL21 MATK C2CD4A CAV2 RARA RHBDL2 TUB WNT7A TMCO4 RBMS1 EPGN GLUL NIPAL4 SRPX GAP43 MTSS1 FURIN GNB2 APOL3 IFNA4 FASLG EGLN3 DRGX ROR2 NAV1 DBX1 JAML WDFY1 CLDN24 MYOM1 PAG1 FOSL2 LAMB3 CDS1 LSP1 FYCO1 GNG7 MGAT5 USP46 ELOVL6 C16orf54 DUSP15 TMIGD1 STOM EFHC2 SLFN13 ATP2B4 KLF13 KRTAP12-3 TMEM184B DHRS3 ATP10A PRR29 NIBAN2 KRT19 LY6D POMGNT2 PARP8 PPP1R36 DHRS9 STYK1 ANTXR2 NES AGPAT4 LCNL1 RNF125 FCGR3A GRK1 RXFP2 FCGR2C CYP2C9 ARHGEF40 PPFIBP2 RGMA MPRIP SCML4 CYP2E1 MAPKAPK2 SH2B3 C10orf71 CYP2S1 RALGPS1 SNAI3 SPTB BIN3 PBX1 JAKMIP2 BHLHA9 FXYD4 PTCHD3 SCN4A GRK6 KRTAP17-1
Column: 41467_2026_76101_MOESM6_ESM.xlsx-Tconv_EM_B_LN-name

Genes (1285): AREG KRTAP5-5 FFAR2 SCARB2 ITGA1 EPHB3 NFKB1 ATG9B NELL2 VLDLR IL21 NR1D1 EHHADH DAGLA SLC17A3 TEX26 KCNT2 TSPEAR FSTL4 PLEKHG3 C1orf115 GTF2IRD1 ULBP3 EPAS1 STYK1 TUBB FURIN ELL ELL3 MAEA MED29 SOCS2 KLF9 ATP10D CERK IL22RA2 TBKBP1 ACTL9 SYDE2 SH3BP5 TGFB2 ZSWIM1 FHIP1A DAW1 TCF7L2 MLF1 SH2B3 KIFC3 HASPIN SPAG1 KIF21A SIGLEC15 COL5A3 S100A11 MYH9 PRKAR2B ACVR2B TEX13B RCBTB2 KIT ARHGEF6 KLF10 LPGAT1 ARHGAP18 MYO1B ANK3 RNF24 CYP2F1 IYD RNF152 NRIP3 C8orf74 RNF217 SPON1 BCL9L FOS AFDN REPS1 SPTLC2 HHAT SLF1 MICOS10-NBL1 CALCA PPP3CA CD58 TSPAN18 REL IL12B METTL9 RSPH3 EPC2 AQP9 CDCA4 CRNN SIK3 ELF4 MYL4 GNG5 MCOLN3 GNS VAV1 ZFP2 ENPP1 RUNX3 ZNF704 RNF32 RIMKLB RNF19A TMEM63A HOOK1 MYOZ3 RBMS1 KIAA1549 MYADM RAD54B ATG16L1 CD44 ZNF322 CDKL4 CTRC MIDEAS CD53 TRAK2 SLC4A4 RNF126 SEMA4C B4GALT5 IDS FAM47E-STBD1 LRP12 FGF9 UBAC2 ZNF648 IRGM STARD3NL DRGX C2CD4A ADARB1 IL31RA DUSP1 CXCR6 TGFB1 TLE1 FRY CAPSL RAB3IL1 LCP1 CMC1 MVB12B SYAP1 GTF3A ADAMTSL4 TTC23L SPRY4 MAFF HIP1R HKDC1 ISM1 APOBEC3H SLC14A1 RAB36 B3GALT2 FHL1 RASA1 CFAP45 SUPT5H TMC1 AXL GPR157 POLR1E ITGAE ABTB3 RGSL1 MTO1 AKR1C4 HLA-F ITGBL1 SCIN PFKFB3 STOM GPR150 GALM TBX19 CCDC12 XCR1 IL3 LIPA CD70 USP46 ARHGAP31 RXFP2 PRPS1 SPP2 TRABD2A P2RX4 ZNF311 SCX LRRK2 SVIL BFSP1 TRPC1 TNFSF13B CYTH1 CCNL1 TTLL2 RFX4 ZNF462 DBX1 GNAT2 CFAP97 CPNE8 RALGPS1 SNTB1 XPOT EHF CPNE7 COL5A1 ALOX5 MPRIP ELK3 CTSK TNFAIP3 RAB20 KRTAP4-12 NCR2 PTCH1 RDM1 PTGER4 IFIT1 VASH1 CCDC97 DSEL LYN ST6GALNAC2 PCSK5 NEU1 SNX31 ADAM19 MYOM2 SNRK ADAM23 MEIKIN SERAC1 FOSL1 PXDC1 MSN KRTAP12-4 NR4A3 ACP7 CRYGS ARF3 HEG1 S1PR1 CDCP1 CDC42EP4 CD300A HPGD DHRS12 KRR1 CFAP99 SPTB RGCC B4GALT1 TSC22D3 PRKCA EEF1AKMT3 LPAR3 USP3 AQP3 SLC20A1 MB21D2 ATP2B4 METRNL PLXND1 IL36R PRORP RAG1 PREX1 GPCPD1 ERMP1 GLRX2 PLCL2 CCR9 TMEM170B TULP2 SLC4A10 STK26 STXBP1 FAM107B ADM JADE1 PRSS16 NR3C2 TMIGD1 HAND2 PCOLCE ZNF516 CAST NEUROG3 PLEKHG2 PODXL SPMAP1 CD226 PTPN13 PRMT9 RGS16 PLAC8 PLB1 IKBKB IFNW1 GRB10 TBX21 PRKN EMG1 ZFPM2 CA5B THEMIS DMKN MAPRE3 SLC38A2 TSPYL1 GFRA4 C21orf91 AQP12B GPAT3 IFTAP ROR2 NOCT GSC SGK1 CTNND1 CASP6 HTR4 C16orf54 EZR LTBP2 PCGF5 C10orf90 NME9 LRRFIP1 TTC39C TANC2 TMEM45B OR52L1 HTRA1 IL7R CRYBG1 RAET1E CCDC192 C10orf71 AUTS2 KCTD16 PPP1R36 METTL24 IL5RA ZFP36 OSGEPL1 PLAU PROKR1 OGFRL1 ATF3 PPP2R3C SHISAL2A C5orf34 TMEM65 EML4 EBLN1 LRRC63 CCR3 MAP3K13 RTL3 MARVELD1 TGDS CAV2 IMMT EPHX4 ID2 LRRC46 ADGRE5 TMEM200A PLXNA4 ARID5A AGBL1 CLDN12 TXLNB ITGA6 CKAP4 PDGFB KDM6B RALGAPA1 ADHFE1 BATF3 F2RL1 ANKRD6 N4BP3 HMGN3 SLC2A3 TUT4 MORN3 DENND5A PRKCQ XIRP1 GLB1 IL18R1 FOXD2 GDF6 PHOSPHO2-KLHL23 NIBAN2 RXRG FOSB GPRC5C KNCN PPP1R15A ZNF652 ARL4A KGD4 TOMM5 SOX30 FAM167A SLC5A2 TC2N CLIC4 NLRP3 JAK2 MCOLN2 SLC38A1 ARHGAP26 ZNF467 GCNA SIPA1L2 GGTLC1 ETV3 STBD1 EFHD2 MARCHF10 SLC2A13 CMIP KCNA3 NDFIP2 IQCN LZTS1 LEKR1 SART3 CIMIP6 PLEKHA2 WNT9A PACRG ANKRD9 MRPL10 MBP SLC19A3 RUNX2 SLC2A14 NR4A1 HSD17B3 MLANA HSD17B14 TPBG STEAP1B FAM177A1 THBS1 ARHGAP10 S100A6 EMILIN2 IL2 EOMES CLDND1 KLRG1 ACVR2A C15orf61 MGAT5 PKDCC B3GNT8 PTPRM SPMIP3 ABCF2 IL6 UCN3 ARL6IP5 GZMB VCL CAV1 SLFN12L ZNF674 NHSL2 XYLT1 RUBCNL ADAM22 CSRNP1 ATF7IP2 SMKR1 CHRM5 IGSF11 ESAM TRMO CRYBG2 CLDN22 MATN2 TANC1 KCNIP4 DSTN CEBPB BPGM RORA TSSK1B CSNK1D NTN4 SLC9A5 SPOCK2 ERP44 NCBP3 F2R EEPD1 RRAS2 RAB11A ZFYVE28 SQSTM1 MAPKAPK2 SLC4A8 RAB18 HELZ FADS2 FBXO10 SS18L2 DPP4 SPATA7 GAP43 ZBED4 SERPINE1 TMBIM1 PI16 LHX9 BHLHE40 SCUBE2 GJA5 FXYD6-FXYD2 RLN1 DHRS3 PSTPIP1 POMGNT2 LILRB3 CEP112 TGFBI GOLT1A IFIT3 CRYGN ST3GAL1 MAP3K21 FAM50A DRC2 CTSL ADRB2 SPDYA TOB1 TGFBR3 OR2B11 GFPT2 ACE IL15 TECR RARG GSAP PNP PRKX P4HA2 TNFRSF12A ARHGEF40 DAPK1 SH2D2A SMPD2 PTPRK TCP10L PRNP AZI2 ZNF750 FASLG KLF6 NSG1 ITPR1 NTN1 CCDC152 RORC ADAM8 EDA2R UST GCSAM EVA1C CDS1 IL17RE CD22 NECTIN3 SMG6 EEIG2 CLECL1 GNG2 PTTG1IP DMBT1 SOAT2 CCDC107 RASSF2 BAIAP2 ATP1A1 NCAM2 BLM LIPM FCGR3A CA2 DHRS7 KRTAP12-3 RADX C1orf162 NT5E TMEM71 PDE4D CDKN2B CDC7 SYNJ2 EFNB2 ZNF365 GPR88 FCGR2C CD6 GALNT10 GPC5 NCALD SYTL3 PGK1 PRELID3A NSMCE1 FA2H SBF2 MPZL3 SLAMF1 ANXA1 CHP1 EMB PIM1 VASN S100P MARCHF4 WDR86 FHAD1 SAMD3 DENND2C SPTSSB MAPK10 CAVIN2 CCSER2 TMEM163 RNF144A S1PR2 GLRA1 MAP3K8 APBA1 PERP CAPG SH3TC2 CFAP210 SERINC5 AP1S3 LRRIQ3 B4GALNT3 TRIM39-RPP21 PABPC1 AREL1 IFITM5 FER VSIG1 GIMAP5 BEST1 TMCC3 YPEL4 SH2D3A ABR GNAI3 TLR9 TNFRSF25 KLF3 CYSLTR1 NCOA7 A2M ELOVL6 VWDE ETV1 MBOAT2 RASGRP2 TAGAP TNFSF14 SLC34A1 C20orf96 IL26 SYTL2 TRANK1 TIPARP IFITM1 GPR35 TSPAN15 STK24 ZSWIM6 CD180 TMEM88 RUNX1 COLGALT2 SLC22A16 LAMB3 ERICH2 CTAGE1 VAMP2 OR56A5 DENND4A DLEC1 PITPNC1 TMEM184B ANKRD46 LMNA IL4I1 CXADR RGS14 EFHC2 AHR CTSH CLEC4D HLF OLIG3 ENPP5 RASGEF1B ZNF496 AMPD2 FLOT1 M6PR DLX2 DKK2 CAPN2 TP53I11 BTBD18 HNRNPUL1 AHNAK APOBEC3B FERMT2 ALDH1A1 GAD1 RFPL2 STX3 ZNF862 SPON2 NKG7 IFNG ETNK2 ABCB1 OSBPL7 CRIM1 NMD3 APOBEC3A_B ZNF250 NDRG1 ZNF680 FUNDC2 STAT4 RASSF3 TRPM5 SYCN SMOX OGDH PRR29 ZSWIM4 DDX43 CCR2 FYCO1 OR4D1 ENTPD5 VIPR1 ROBO3 ZBTB10 SNX7 GARIN4 STX16 ATP6V1E2 STX1A PLCB1 GAS1 CSTB CCR1 PDZD4 TGFA KLF2 TRDMT1 BRD1 TCF7 SCAND3 C6orf89 LRP2 RASSF5 ANXA5 PHLDA1 OR2W3 TMEM217 WWC2 EPPK1 FAM234B PLK2 EPG5 TMEM176B FLG2 KRT33A PRF1 CLEC6A HEMK1 LMO4 RASGRF2 IFNGR1 PPP1R3B TMEM43 CCDC83 SCN4A PLXNA3 CDC14A RTL5 CORO6 ITGB6 SLC36A4 DRC11L GRK5 GNG7 ALOX5AP MKLN1 DLG5 RPS11 BTD ESPN LAMA2 ZBTB7C GREM2 CD40LG LDHC ANTXR2 ACSL6 KLF5 BTBD19 SMIM3 BACH2 ENPP2 HIPK1 BCKDHA METTL1 CHRNA1 FBXO34 KAT2B C2CD4B NEO1 SLCO4C1 THNSL1 ADGRG6 FSIP1 POGLUT2 GNA15 CCNC EPHA4 SMAD3 DOCK9 ANKRD28 EML5 NADK2 TPPP ALCAM SMU1 PGGHG ZSCAN20 CXCR3 LUZP1 HECA LAMA3 EMCN RSPH4A IRAK2 ATP1B3 CALHM3 UBA3 COPB2 VPS37B GYG1 PELI2 CREM BIN2 VPS13A CIMAP3 KCNJ1 BIRC2 LTF HYAL2 PSMA6 RHOU SAMD4A GRAMD1C ENKUR FNDC7 EDN3 FHOD1 LATS2 ASPH GRAP2 MAML3 BANK1 IGFBP3 RBM43 RSPH14 PCNX4 CRYBG3 HERPUD2 FUT1 CCR6 G0S2 RAB27B IFNL1 CRACDL TSPAN2 MCTP2 YARS1 EGLN3 STYXL1 XAF1 CYP27B1 PHYHIPL OSTF1 CDK6 DUSP6 CPNE5 FZD4 AGO2 CDK5RAP1 RGS9 PELO TOGARAM2 SSBP4 CTIF BPIFB1 CHD7 USP35 PTGER2 GLUL CSF2 SPEF2 TBC1D5 BCORL1 MAPRE2 CDC42EP3 FCRLB CALHM6 CYP2E1 QRFPR DUSP8 ARSJ DYNLT1 ERCC1 CFH GPD1L ERGIC2 MYBL1 SLC44A4 CRPPA KIF13B PTGDS SLCO3A1 TIMP1 CRY1 ALAS2 SH3BGRL3 ATF7IP GALNT3 EMP1 ICAM4 CDKN1A CYB5D1 ZNF165 ARHGEF7 SMCHD1 TULP1 GPR171 CSNK1G2 SCML4 PLAT TNFAIP8 C7orf57 SLFN13 SPART FAM47E KISS1 SEMA4A TLE4 USP36 HES7 MYC TACO1 SELPLG FAM3C TAMALIN SNX25 TTC21A TMEM273 FES SH3BGRL2 MDFIC NCEH1 ERN1 PAPOLG KIAA0513 RELT MYO1F C3AR1 LGALS3 LRFN5 JAML LYAR PPP2R2B RASA3 YES1 PDE4B ABCG1 IL23R FXYD2 ESM1 RAB27A SOS2 TARP PHB2 AVEN C4orf36 RINT1 GRIN3B NAV2 DNAJC6 VIM ZYX GALNT6 C10orf105 MATCAP2 TNFRSF10B CCDC89 TSHZ3 FBXO27 RAPGEF1 ENPP4 C2CD4D CUBN TSKU MGAT4A TNP2 MTAP GPR87 GNAO1 ARHGEF39 CCDC169 DDIT4 RASGEF1A CXCL17 PLAUR LRP11 BAMBI FOSL2 GDI1 PMEPA1 CXCR4 RRAGD SIX4 SYNDIG1 KCNC2 LY86 IGFBP6 MED12L WDR1 CCNH DSE OSBPL3 HOPX SLC7A5 KRTAP5-3 BRDT CYSTM1 KCNA2 ELAPOR2 OR13A1 RAP2B SORL1 CD69 JUNB ZBTB16 NT5C1B-RDH14 VSIG2 AMZ2 UEVLD SUCLG2 BHLHA9 CD200R1L MICAL1 CFAP69 PLXNC1 SLC16A3 TAGLN2 S100B MAP3K4 ZBTB12 FCGR2A EREG NFKBIZ NOS3 AADACL4 GPR183 AGPAT4 PPM1L SLC22A23 TNFSF10 KRTAP17-1 DUSP5 TES CFAP263 SAMSN1 SLC1A2 ZC3HAV1 SOX13 IL20RA WNT7A DNASE1L1 RAI14 NFATC2 SPRN PARP8 FADS3 GLIPR2 ATG10 ZNF445 ADAT1 ODF2L TMEM181 GPR18 NRP1 GIMAP8 ERI1 HMGN5 SLC44A1 SCRG1 MXI1 DCUN1D4 INAVA ZNF669 LYSMD2 DHFR FFAR1 FADS1 WDR18 CFAP54 ZDHHC11 NFE2L3 ACP6 SOX8 PROC GAB3 OASL CCL5 GLIPR1 TUB ABTB2 INPP5D MID1IP1 CYB561 CLP1 CCL20 GML C3orf52 CCDC88A STRADB BORCS5 ADA CXXC4 DNAI3 MMP24 GABARAPL1 CCR7 CD55 ELOVL5 DUSP14 IKZF1 ATP2B1 EPM2AIP1 AMOTL2 SPATA31E1 SLC35B1 GOLGA6L10 MFAP3L PHOSPHO2 SYS1 HACL1 FKBP11 MATK P2RY13 JUN CYP2A6 NIPAL4 PBX4 PRR5L RUNDC3B PRSS35 RLN2 RIGI KCTD15 ELOVL4 METTL2B BCR MCUR1 HDGFL3 PWWP2B CALHM1 WDR47 PER1 SASH1 DHRS9 LCA5 MPP7 OR10V1 NFKBIA C1GALT1 SPIDR USP45 PLCD1 GDPD5 NIBAN1 BSND VXN ITGB1 KCTD12 ANKRD18A USP44 TUBB2A GPR63 LITAF NID1 RARA GALC NBDY TMEM106B QPCT D2HGDH ME1 TRIQK CAMK1D CLIC5 ELL2 SAMD12 PTGDR DDB2 FLNA SNTA1 KIF5C TNS4 CCDC169-SOHLH2 PCDH9 NR4A2 DCBLD1 ANXA2 CYTH3 UNC5C SMAD7 ITPRIPL1 LDLR GSG1 P2RY14 WNT1 TRAT1 NECTIN2 ZNF239 FCGR3B SATB1 PLEKHA5 ZFP36L2 NANOS3 ZBED2 RAB44 SKIL RIPK2 MTMR11 MAFB SIAH3 ADAMTS10 TSPAN6 OR2T8 MKX ASTL
Column: 41467_2026_76101_MOESM6_ESM.xlsx-Tconv_EM_T-name

Paper: PMC13586225 (part 9 of 11)
